Paper: PMC2577091
Source: Rummagene, which extracts columns of genes from supplementary tables. Genes are given as human symbols even where the study used another organism, and not in the table's order.

Column: 1744-9081-4-48.nxml--Factors_1_2_behavioral_impulsivity
Caption: were 6 SNPs from 5 genes that attained nominal significance (p ≤ 0.05: table **4**)  FBAT-PC results for behavioral (factors 1 + 2) and cognitive impulsivity (factors 3 + 4)GeneNominal significanceBDNFDRD4HTR1EPNMTTPH2Factors 3 & 4 (cognitive impulsivity)Gene wide significanceDRD1HTR2AHTR3BSLC6A3
Genes (9): HTR2A, PNMT, DRD1, SLC6A3, BDNF, DRD4, HTR3B, TPH2, HTR1E
